Paper: PMC6968819
Gene lists read by software from the paper's tables and supplementary files (Rummagene). Names were converted to human gene symbols, whatever the organism studied; row order is not kept.

Column: prbm-13-67.nxml--Item
Caption: on my original job and family responsibilities was removed. Finally, 32 items were retained. **Table 2**  Results of Item AnalysisA1A2B1B2B3B4B5B6B7B8C1C2C3C4C5C6C7C8C9C10C11C12C13C14C15D2D3D4D5D6D7D8D9
Genes (19): ACKR2, C12orf57, C2, C3, C4A, C5, C6, C7, C9, CD80, CENPX, DIO2, DIO3, MAB21L3, NDUFA2, PLAC8, PLEKHM1, SUPT20H, UBA7
